Paper: PMC3737433
Source: Rummagene, which extracts columns of genes from supplementary tables. Genes are given as human symbols even where the study used another organism, and not in the table's order.

Column: 125_2013_Article_2962.pdf-3-Table_1_continued
Genes (10): HNF1A, HNF4A, WFS1, INS, PDX1, HNF1B, KCNJ11, IER3IP1, NKX2-2, SLC19A2
